Paper: PMC13611649
Gene lists read by software from the paper's tables and supplementary files (Rummagene). Names were converted to human gene symbols, whatever the organism studied; row order is not kept.

Column: v1.xml-Table_2-Entry_Name
Genes (6): CDH13, FLNC, GAPDH, MYBPH, MYH2, MYH7
